Paper: PMC4445011
Gene lists read by software from the paper's tables and supplementary files (Rummagene). Names were converted to human gene symbols, whatever the organism studied; row order is not kept.

Column: mtm201511-s3.doc-1-Gene_Assignment
Caption: upregulated genes included the chemokine (C-X-C motif) ligand family, CXCL1, CXCL2, CXCL3, and CXCL10 (**Supplementary Table S2**)  Click here for additional data file
Genes (17): APOL6, BIRC3, CSF1, CXCL1, CXCL2, CXCL3, CXCL8, ICAM1, IRF1, MAP3K8, NFKBIA, NUAK2, PTX3, TAP1, TIFA, TNFAIP3, UBD

Column: mtm201511-s3.doc-2-Gene_Assignment
Caption: upregulated genes included the chemokine (C-X-C motif) ligand family, CXCL1, CXCL2, CXCL3, and CXCL10 (**Supplementary Table S2**)  Click here for additional data file
Genes (138): ACSL5, ADAM23, ALPK1, APOL1, APOL6, B2M, BIRC3, BST2, BTN3A1, BTN3A2, BTN3A3, C1R, C1S, C4A, CARD16, CASP1, CD274, CD38, CD47, CFB, CFH, CP, CPA2, CTSO, CTSS, CXCL1, CXCL2, CXCL5, CXCL8, CXCL9, DDX60, DDX60L, DTX3L, EIF2AK2, EPSTI1, ERAP1, ERAP2, GBP1, GBP2, GBP3, GBP4, GBP5, GBP7, HCAR2, HCAR3, HLA-A, HLA-B, HLA-C, HLA-DOB, HLA-E, HLA-F, HLA-G, HMGCS2, ICAM1, IDO1, IFI30, IFI35, IFI44, IFI6, IFIH1, IFIT2, IFIT3, IFIT5, IFITM1, IFITM3, IKBKE, IL2RG, IL6ST, IL7, IRF1, IRF9, LAMC2, LAP3, LBP, LGALS3BP, LGMN, LRP2, MLKL, MUC13, MX1, NAMPT, NFE2L3, NFKB2, NLRC5, NMI, NUB1, OAS1, OAS3, OPTN, PARP14, PARP9, PDZK1, PIK3AP1, PLA1A, PLA2G2A, PLAAT4, PLSCR1, PSMB10, PSMB8, PSMB9, PSME1, PSME2, RARRES1, RBP2, RCN1, RELB, RFTN1, RNF213, RTP4, SCNN1A, SERPINA7, SERPING1, SLC15A3, SLC38A3, SLC6A14, SOD2, SP110, SQOR, STAT1, STAT2, SULT2A1, TAP1, TAP2, TAPBP, TAPBPL, TLR3, TMEM140, TNFAIP2, TNFAIP3, TRAFD1, TRIM21, TRIM22, TRIM31, UBA7, UBD, UBE2L6, VIL1, VNN2
